Gene lists read by software from the paper's tables and supplementary files (Rummagene). Names were converted to human gene symbols, whatever the organism studied; row order is not kept.

Genes (21): FGF1 FGF10 FGF11 FGF12 FGF13 FGF14 FGF16 FGF17 FGF18 FGF2 FGF20 FGF21 FGF22 FGF23 FGF3 FGF4 FGF5 FGF6 FGF7 FGF8 FGF9
Column: v1.xml-Table_1-FGF_name

Paper: PMC13586323
